Paper: PMC13530994
Source: Rummagene, which extracts columns of genes from supplementary tables. Genes are given as human symbols even where the study used another organism, and not in the table's order.

Column: cd-25-1551_supplementary_figure_6_suppsf6.pdf-0-Unnamed_3
Genes (13): CD8A CD86 NFKBIA CD3G PSMB8 ICOS CTLA4 PSMB9 IFNG CD19 PSMB10 MARCO TAP1

Column: cd-25-1551_supplementary_figure_6_suppsf6.pdf-0-CD83
Genes (12): TAP1 PSMB9 GZMB CD19 NFKBIA CD8A ICOS PSMB10 CD86 CD3G MARCO PSMB8

Column: cd-25-1551_supplementary_figure_13_suppsf13.pdf-0-Unnamed_0
Genes (8): C6 C5 SUPT20H C12orf57 TBL1XR1 POLR3H PLAC8 C2
